Paper: PMC8610666
Source: Rummagene, which extracts columns of genes from supplementary tables. Genes are given as human symbols even where the study used another organism, and not in the table's order.

Column: JHE2021-5331948.nxml--mRNA
Caption: software was used to construct and visualize the miRNA-mRNA regulatory network (Figure 5 and **Table 3**)  miRNA-mRNA regulatory pairs associated with MNGATMSLC16A9LRIG3DUSP1NABP1DDX5RORAWNK3BAK1HK2FAM129BSEMA4CRND3HNRNPA1SCML1CHORDC1TET2EYA4RNF152PIK3R1ZFP36SKINOTCH1CCND2FOXK1MLXIPKMT2D
Genes (175): A1CF ACADSB ADAM12 ADAMTS1 ADM AGMAT ALDH6A1 ANK1 ANK3 ANKRD52 ANKS4B ANO3 ASB6 BAG2 BAK1 BAMBI BCL7B BMP2 BTN2A2 CBX6 CCDC85C CCND1 CCND2 CD248 CDC42SE1 CDH5 CDK6 CDKN1C CEBPD CENPP CHORDC1 CNOT12 COL1A2 COL4A1 COL4A2 CPM CRACD DAG1 DDIT4 DDN DDX5 DTX3L DUSP1 EFHD2 EGR3 EHD2 EIF5A2 ELK3 EMP1 ETNK2 EYA4 FBRS FICD FKBP14 FKBP5 FMNL3 FN1 FOXK1 FSCN1 GATA3 GATM GLTP GNG2 GOLGA8A GOLGA8B HBEGF HID1 HK2 HLF HNRNPA1 HNRNPC HYOU1 IER3 INTU IP6K3 IQCB1 IQSEC1 IRF2BP2 ITGA5 KCTD12 KIAA0930 KMT2D KPNA2 LRIG3 LRP10 LRRC59 LUC7L2 LUC7L3 LYN MAFB MAP1B MARK2 MLXIP MTSS2 MYSM1 NABP1 NCAM1 NCOR2 NEDD9 NETO2 NFIX NIBAN2 NOTCH1 OGT ORAI1 PACS1 PAXBP1 PCDH17 PDE4A PDE7A PDGFB PDGFRB PFKFB2 PGM2L1 PIK3C2B PIK3R1 PLD3 PLEKHO1 PLXNC1 PLXND1 PPM1F PREX1 PRLR PRMT2IP PRR11 PRR12 PXDN QSOX2 RAB1B RAB23 RDH10 RIMKLB RND3 RNF152 RNF44 RORA RRM2 RUSC2 SCML1 SEMA4C SEMA7A SKI SLC16A9 SLC35C1 SLC35E2B SLC38A9 SLC4A4 SLC7A1 SLIT3 ST3GAL2 STK10 SYNM TET2 TFRC TGFB1 TMED9 TMEM154 TMEM184B TNFAIP1 TNFRSF21 TNRC18 TP53 TRAM2 TRPC6 TWIST1 UCP2 VASH1 VEGFC VPS37B WNK3 WSB1 ZCCHC24 ZFP36 ZNF598 ZNF703

Column: JHE2021-5331948.nxml--Gene_symbol
Genes (27): BAK1 CCND2 CHORDC1 DDX5 DUSP1 EYA4 FOXK1 GATM HK2 HNRNPA1 KMT2D LRIG3 MLXIP NABP1 NIBAN2 NOTCH1 PIK3R1 RND3 RNF152 RORA SCML1 SEMA4C SKI SLC16A9 TET2 WNK3 ZFP36
